Source: Rummagene, which extracts columns of genes from supplementary tables. Genes are given as human symbols even where the study used another organism, and not in the table's order.

Genes (21): CCL4, CCL3L1, SDC2, CXCL8, SDC3, CD209, HLA-B, HS3ST3A1, SDC4, IL4, MBL2, CXCR4, APOBEC3G, CCL3, HLA-G, KIR3DL1, HLA-A, CXCL12, CCL5, HLA-C, SDC1
Column: gm138-S2.DOCX-0-Unnamed_0
Caption: For the top **2**  Additional file 2A Word document giving effect estimates for SNPs near or within genes associated with HIV/AIDS. The data provided represent the genome-wide association analysis for specific regions that have previously demonstrated association with HIV/AIDS, described in the Introduction section  Click here for file

Paper: PMC2873795
